Paper: PMC2814230
Source: Rummagene, which extracts columns of genes from supplementary tables. Genes are given as human symbols even where the study used another organism, and not in the table's order.

Column: JBB2010-258494.nxml--Gene
Caption: 78 proteins spots were identified by mass spectrometry. The identified proteins are listed in **Table 2**  Variable proteins identified from human plasmaCLUA2MC3PLGCFBC7FGGC1RC4AC1SGSNC2TFIGHMHRGF12HPXHCF2PGLYRPKNGALBAACTIGHA1AT3VTNAGTIGHAHSGAPOHpCPBFGBAPODGCPEDFPONHPAPOA4AZGP1CFIAPOA1TTRIGKCAPCSIGLGPx-P
Genes (39): AGT, IGL, FGG, IGH, GPX3, C4A, PLG, APCS, APOA4, AHSG, HRG, HP, C3, C7, APOD, ALB, SERPINA3, KNG1, A2M, FGB, F12, AZGP1, C1R, TTR, CFB, APOA1, PON1, C1S, APOH, SERPINF1, C2, GC, HPX, VTN, PGLYRP1, CLU, TF, GSN, CFI
